Paper: PMC9773542
Gene lists read by software from the paper's tables and supplementary files (Rummagene). Names were converted to human gene symbols, whatever the organism studied; row order is not kept.

Column: 13287_2022_3215_MOESM14_ESM.csv--gene
Caption: as well as cardiac fibroblasts (Additional file 5: Fig. S5A and 5B, Additional file **14**)  Additional file 14: Table S2. Table of top 15 differentially expressed genes upregulated between clusters identified from the scRNA-seq data across the combined CCO and HFO samples. Annotations retrieved from Ensembldb database
Genes (117): DLK1 H4C3 POU5F1 HMGA1 AFP FN1 SFRP2 NPY PTTG1 FRZB FGG RAMP2 CLDN6 MYL9 HAPLN1 PROCR PHLDA1 HLA-A APOC3 FAM162A NUSAP1 CKS2 CKS1B TNNT2 WFDC2 MT1E TFPI GNG11 CRHBP APOC1 EMILIN1 LIX1 C7 RGS4 EGFL7 GDF15 EPCAM UBE2S LIN28A PEG10 DDIT4 SLC2A1 TPM1 APOA2 CST1 SMPX TNNT1 MYL4 TPX2 TMSB4X CXCR4 COL1A1 BST2 TOP2A TTN HSPB7 KPNA2 ACTC1 COL3A1 MEF2C KRT19 TUBA1B ESAM UBE2C MFAP4 RBP4 IGFBP3 MT2A SOX17 TM4SF1 FGB SFRP1 RHOBTB3 HAND2 TFPI2 RASGRP3 TNNC1 MYL2 PLN FABP1 ECSCR APOA1 FABP3 MYH6 LGALS1 PLVAP AMBP MKI67 MT1G BIRC5 RAB25 HMGB2 TNNI1 IFITM3 TTC3 ALB SPARC HHEX MYL7 TF MT1X TPPP3 LUM LDHA TAC1 AHSG SLC3A2 SERPINA1 CENPF EMCN FOS ABRACL MYL3 SH3BGR VTN CREG1 IRX3

Column: 13287_2022_3215_MOESM15_ESM.csv--Gene
Caption: FAST SYBR Green Mix (Applied Biosystems, U.S.A.), 0.3 μM of specific primers (Additional file **15**)  Additional file 15: Table S3. List of qPCR primers used in this study
Genes (10): MYH6 ACADVL PECAM1 HCN4 KCNQ1 EHHADH HADHA CACNA1C TNNT2 MYH7

Column: 13287_2022_3215_MOESM13_ESM.csv--gene
Caption: cell clusters were assigned identities based on gene markers expressed (Fig. 3A, Additional file **13**)  Additional file 13: Table S1. Table of top 100 differentially expressed genes upregulated between clusters identified from the scRNA-seq data across the three timepoints of organoids. Annotations retrieved from Ensembldb database
Genes (964): MZT1 CCNA2 IRX3 CCL2 HMGA1 ITM2B RPS27A GOLIM4 RPL26 NIPSNAP3A SPINT1 GPC3 SC5D MXD3 SGO2 RPS11 H1-1 ANGPTL3 CMTM8 PCLAF FST MT-ND5 GC ASAH1 F2 CALCRL HSP90AA1 GJA4 SET SCD ANKRD45 FGL1 RANBP1 CDCA3 POU5F1 CKS2 PIF1 CTNNBIP1 ID2 CDKN1C GAL CTSL SH3BGRL3 CKS1B TMSB10 SAT1 ID1 ATP5MC1 ITGAV AGT SLN ARL6IP5 PRTG PKIG MASP1 FABP5 MAL2 RPS13 H2AJ TPX2 LIMCH1 RPL15 FAM89A TUBB2A ACOT11 PDHA1 DGKI PHGDH NREP HIPK2 ATP5MC3 LUM PCNA LRRTM4 LRRC17 FDX1 CDCA7L PTTG1 MSN PRC1 F10 IGF2 ETS1 RACK1 SELENOP TGFB1I1 TCAP RPS19 FOXA2 NPM1 H2AZ1 AKAP13 SEC14L1 SERPINA5 PCDH9 LRRTM1 RPLP0 KRT18 COL6A1 TTR CHCHD10 EVA1B ACTC1 CENPA IGFBP5 RHOC NDRG2 SLC3A2 COL6A2 MT2A UGP2 SPARC SOX4 RPS10 VCAN LAPTM5 CAVIN1 EMCN ITGB1BP2 MATN2 CLIC1 PLOD2 COX5A PKM ANG MFAP2 DPCD NEXN PGK1 ROBO1 CYP3A7 RPS23 SMC3 ANKRD37 HMGB1 ALDOA CALM2 RPL18A MYL4 OBSL1 TRDN IVNS1ABP JAG1 SOST AKR1C1 TFAP2A NPPA CPE RPL32 CLU UBE2J1 ARHGAP29 ALPK2 RPL7 TTC3 HSPG2 COL2A1 PRDX1 PLK1 NPY SOCS3 HSPD1 MT-ATP6 WSB1 PSMB8 ITIH1 COX14 CCDC3 ITGA1 CTNNA2 CDH11 MT-ND4 SERPINI1 FGG MGST3 RPL4 STMN2 ISG15 VAMP8 MB FREM2 KDR LOXL2 TSHZ2 ID3 ITGA2 PRSS1 TACC3 SKA2 RAB3B ASGR2 DEK MXRA8 TMSB4X TNNT1 MAP1B LAPTM4B CLDN4 LPAR6 MYOCD FCN3 CDC42EP3 PLN MTUS1 BUB1 CKAP2 H2AZ2 EPCAM PPIB OIT3 HNRNPA2B1 LRRN1 TPM1 TAGLN MDK KRT19 CNTNAP2 TPPP3 STOM HSP90AB1 PDK1 PAWR WWTR1 SLC2A2 PBX1 SOD3 PDGFRA PSIP1 PERP KIF22 CENPF AHSG SEMA6A ENO2 KANK1 ORC6 C3 APOBEC2 KCNG1 DGAT2 CDKN3 RRM2 STMP1 MGST1 GSTO1 SOX11 PRSS8 BBS9 CCN1 CRHBP PDLIM3 NUF2 LGALS3 GYPC CD9 NUSAP1 MT-ND3 EFNB2 H3-3B VWC2 PRCP PCSK1N ASPM KNSTRN CENPN FKBP1A PDLIM1 CRYAB POPDC2 ARPC1B MYLIP ACTG1 CLK1 DHCR24 PFKP SMC4 MKI67 LYPD6B CNN1 CTSV FDPS ESM1 APOM ANLN C1GALT1 NPR3 MSX2 SH3GLB1 PRDX6 RGS5 PRSS3 AP1M2 COL5A2 HSPB1 CMYA5 COX6A2 KIF20B NMB HAND2 PMAIP1 TP53I11 TGFB2 SERPING1 GUCY1A2 RPA3 CEBPD IGFBP2 COL22A1 ARID5B EIF4A2 DMKN MYL9 HAPLN1 FGB GJA1 PBK FAM110B CLSPN PCOLCE MT-CO2 GTSE1 MYL12B ZFP36L2 TM4SF18 CENPE LRRN3 RPS3A F2R PEG10 FLNC CACYBP RSRC2 NES UNC119 FGF10 ACSL4 STAC RPL23 MT-ND1 H4C3 ECH1 PLAT TPM2 TGM2 MYL7 BNIP3 RPS21 H2AX LIN28A PRSS23 ARPC2 FGA UBXN1 LIMS1 HNRNPA1 DUSP9 RAMP2 PCDH7 SLC27A3 HNRNPC FABP1 TAP1 C14orf132 MECOM CDH5 SMYD1 METAP2 GATA2 CDC20 MEIS2 LIPC KRT8 CLDN3 HELLS BEX1 POLR2J3 TF RGS4 NEK2 SFRP1 ATP5PF NUPR1 ZWINT OCIAD2 SORD TNNT2 CCNB2 DDIT4 CDCA8 RALA FABP3 RAB11A CPEB4 COX7B DBI EBP SEPTIN6 ZNF503 FBLN1 RBP4 APOC3 MT1E TNNC1 ATAD5 PLK2 NUCKS1 PSMB9 CD40 JUNB CCDC85B EDN1 MDH1 UBE2T KNG1 NKX2-5 UNC5B CCDC80 SERPIND1 NEBL ANKRD1 FOXP4 TIMP1 FOXH1 TUBB ASB2 PABPC1 KIF20A KPNA2 CXCL12 DLK1 SPTSSB ST13 HLA-C MYOZ2 RIPPLY3 POSTN FHL2 HGF HLA-A WFDC2 VTN STAT1 CRABP1 L1TD1 LIX1 EPHX1 THBS1 FXYD1 SLC39A5 UQCRQ CCNG1 TMEM100 SPINK1 RPS24 SMC1A TPI1 MYDGF CENPK PDIA3 FTH1 IFITM3 RSL24D1 HILPDA P2RY1 SDC2 EMP3 RPS16 CBX1 CCN2 LY6E TUBB2B HAND1 IFITM2 ADM IL6ST FAM162A PTGES3 SRRM1 APOB GDF15 B2M HPX CYB5A SRI TMOD1 TPD52L1 ITIH2 TMEM54 MEST CALD1 HSPB3 RNASEH2A RPL35A PYGM PTMA ALB SLC25A4 PON2 RAN PPP1R14C SERPINF1 TCF4 CEP55 TM4SF1 DTYMK TUBA1B CBX6 C11orf96 COLEC11 RYR2 RHOBTB3 AMBP GBP2 MT-CO3 HOXB4 FOS ARHGAP11A PPP1R15A BTG1 PDGFRB HMGCS1 STARD10 MACROH2A1 EIF4A1 CCL21 A1CF LDB2 EIF4B LRRC49 MYOM1 S100A11 ATP5ME PGAM1 IGFBP4 TK1 MBNL3 EGFL7 TFPI2 RPS14 FZD5 TOP2A YBX3 TGFB1 TMEM47 ABRACL HTRA1 LMNA TFPI LSM5 MT-CYB SRSF9 RPS20 HEY2 RPS12 UBE2C ADGRL4 ACTA1 CIRBP SMPX SERPINF2 SOX17 HLA-B CLDN6 CYP26A1 ITGB3BP NFIB ALDH2 UBE2L6 FCGRT RPL39 SERPINA6 CLDN10 CCNB1IP1 MAD2L1 LMO2 JPT1 AHNAK2 MDH2 HMGN2 SIX1 DCN BMP2 MYCT1 FDFT1 ARHGDIB SLC8A1 NAV1 BST2 NRP2 SERPINE2 INHBA CAVIN3 FITM1 CCDC34 LGALS1 TSC22D1 DEPDC1 PGAM2 CCDC167 IRF1 SERF2 SINHCAF LNPK TMEM88 TPM4 MYH6 MYBPC3 RAD21 TNNI1 SSR2 MANF APOA1 CREG1 NHERF2 HHEX VIM TMEM176A PHLDA1 TSC22D3 LAD1 PEBP1 HP SPRY1 ALDOC CITED4 MMRN2 NDUFS6 SNRPF RPL10A TBX3 NTPCR MAGED2 SMAGP ATP5F1C TAC1 GAS1 ARL6IP1 MIS18BP1 SLIT2 NPW RDX S100A10 NPC2 MYL6 BUB3 FXYD6 KCNIP4 CD63 DBP FBN2 TNC DBF4 MYL12A SPP1 PDE4DIP HMGB2 DACT1 HLA-E ATP1B1 TIE1 NCAM1 KLF6 FTL FLI1 DMD MYL2 MFAP4 GINS2 LDB3 MAP3K20 SNRPD1 H1-3 MT-ND2 MND1 RARRES2 COL6A3 CDH1 TCIM ITGA8 ISL1 TPBG COL1A1 PIMREG FN1 BEX5 ANXA1 SGK1 MSRB3 ALDH1A1 ENG PRAF2 BCAM CDH2 APOE PGF BAMBI CKB PGM1 FXYD5 ORM2 CST1 HMMR DKK1 AFAP1L1 CCDC141 GPM6B VCAM1 CTSB GNAS NPPB GATM TUBB4B CALR FHOD3 TTN APOC1 HOPX ACTB SNRPE MGP RPLP1 IFI27 ITM2C ATP5MC2 RPL34 SERPINH1 TMSB15A SGO1 MT1X CD99 CKM AGXT SRPX C7 PHLDA2 SERPINA1 STMN1 ACTN2 TRIM63 NUDT4 PROCR SOX18 SFRP2 TGIF1 AURKB RCSD1 SOX7 SLIT3 MYH10 SLC2A3 ENO3 HSPA1B PPP1R1A PLVAP FILIP1 PPP1R12B SOCS2 EEF1A2 CSRP3 SVIL MGST2 THBD EPSTI1 FRZB COL3A1 ID4 CDC42EP5 DLX5 HABP2 TRIM55 TTYH1 ANP32E DOK4 TMEM14B MARCKS PSAT1 TMEM176B EFEMP2 H1-0 PPP1CC GLUD1 RPL36A THY1 TMEM256 ENAH RPL27A FBN1 HAS2 ELF3 CCNI LDHA TMED9 IER2 GPI BCAT1 AFP CDH6 TAGLN2 S100A14 HSPB7 MYH7 TAFA4 COL1A2 ATP2B1 RPL30 PTN RPL5 WDR45B CYCS CDK1 TUBA1A MPPED2 MT1G ESAM COX17 XRCC4 SPC25 SH3KBP1 CAP2 S100A6 SMLR1 FSCN1 TKT CRIP2 AK1 CENPH TSPAN15 GMNN IGFBP3 CLDN5 EMILIN1 CCNB1 KIF23 RPSA COX7A2 SEC11C RPS8 SLC16A1 RASGRP3 UNC5C SNTA1 CAPZA2 ORM1 CFL2 HMGB3 UPP1 EZR MMP15 PDPN COL4A6 CSRP2 H1-10 TYMS CENPU UBE2S APLNR NID2 SH3BGR RPS18 MYH7B P4HA1 GSTA1 RAB25 DUT DSP HRC CEBPA PBX3 ANGPT2 CRABP2 NFIA CCND1 IRX5 MEF2C BIRC5 PDLIM5 SORBS2 DLAT MTPN A2M AHCY WDR54 CLDN7 BGN ECSCR TXNIP NASP COX5B AURKA LBH ENO1 EIF3E IFITM1 RPL12 NDUFB5 ARL4C MIF ACTA2 SELENOW SOX2 SPINT2 CENPV APOA2 NR6A1 HEY1 ARRDC3 F2RL2 IGFBP7 RBP1 CITED2 BMP4 PIP4P2 HSPB6 SERINC2 TMEM178A SLC2A1 DLGAP5 CD34 MMP2 EVL GBE1 GAPDH FLT1 IGDCC3 ASPH ATP2A2 CREM TUBA1C ANXA2 CA2 KIF2C CENPW XIRP1 SHISA2 GPX1 S100A16 XBP1 HACD1 DHFR MT-CO1 VDAC2 RPL37 NDUFB2 GNG11 RPL14 PIM3 ATP1A1 FBL RPL22 DDT RUNX1T1 RSL1D1 METRN MPC2 TECRL MYL3 IFI16 ASGR1 CALM1 CXCR4 BTF3 PCDH17 TMEM50A COXFA4L2
